Paper: PMC8309034
Source: Rummagene, which extracts columns of genes from supplementary tables. Genes are given as human symbols even where the study used another organism, and not in the table's order.

Column: plants-10-01272.nxml--Unnamed_13; plants-10-01272.nxml--Osmotic_Stress; plants-10-01272.nxml--Salt_Stress; plants-10-01272.nxml--H_Metal_Stress; plants-10-01272.nxml--Cold_Stress; and 9 more
Caption: treatments in different tissues are shown in Table 7 for Mv Pehely and in **Table 8**  Comprehensive ranking of nine oat candidate reference genes in Mv Hópehely calculated by RefFinder. The two types of growing media are indicated with h (hydroponic) and s (soil), while h. is the abbreviation of heavyADPRACTTBPIIUBCPGDCYPEF1GAPDTUB
Genes (6): GAPDH, PGD, PPIG, TNFRSF1B, TUB, UBC
